Paper: PMC12397911
Source: Rummagene, which extracts columns of genes from supplementary tables. Genes are given as human symbols even where the study used another organism, and not in the table's order.

Column: gkaf826_supplemental_file.pdf-0-Unnamed_0
Genes (5): ZC3HAV1, HSP90AA1, GAPDH, KHNYN, TRIM25
